Paper: PMC11231609
Source: Rummagene, which extracts columns of genes from supplementary tables. Genes are given as human symbols even where the study used another organism, and not in the table's order.

Column: main.nxml-Table_1-Gene
Genes (8): LYVE1, TIE1, PROX1, CDH5, KDR, FLT4, VWF, CALCRL

Column: main.nxml-Table_2-Receptor_family
Genes (29): GPRC5B, ADGRG1, PLXNB2, CD44, ADGRL4, FAS, TIE1, ADGRE5, TNFRSF10A, F2R, NID1, GRID2, EPHA2, LYVE1, PLXND1, EPHB2, FLT4, SSR1, PLXNA2, TNFRSF10B, EPHB4, KDR, SSR4, CALCRL, TEK, MET, ADGRF5, ENG, S1PR1

Column: mmc3.xlsx-CLR_IP_vs_Control_IP-Unnamed_1
Genes (481): HNRNPH3, CALD1, EIF2S2, TBC1D15, SRSF4, PAM, VAPA, IMPDH2, GMFG, CLTB, PTPN12, EPS15, FSCN1, FKBP15, DDX1, S100A16, COX5A, LAMB1, TOP2B, SFXN1, GYG1, MAPRE2, RPS18, FARSA, SUN2, KIF20B, RRBP1, IKBIP, PFKL, PRSS3, RPL7A, HNRNPAB, RPS29, RPS3A, PLOD1, TF, HHIP, HSPA8, MYO5A, PRPF40A, SAFB, UQCRC2, PHB1, UQCRQ, MTHFD1, LARS1, STING1, ILK, RPL36AL, MED15, ATP5F1A, TMEM160, DHCR7, GANAB, RAC1, CYB5R3, RPLP1, CANX, ALDH1A1, EWSR1, PZP, JUP, RPSA, CLU, CAMK2G, RPS7, FAT1, STN1, SYNCRIP, GABRA2, DNAJA1, VDAC3, YWHAQ, HNRNPH1, CHTOP, THRAP3, AP2A1, RPL23A, PSMC4, NCLN, NES, RARS1, TRA2B, PSMC3, ALDOA, WDR1, PRDX6, AP3D1, VDAC2, CTNND1, EHD4, EEF1D, JAGN1, PGK1, PAPSS2, CAPN1, EHD1, ACLY, RALA, HNRNPA0, TLN1, UBR4, CPT1A, PDIA6, SEC23A, VCP, GPLD1, PPIA, COLGALT1, CCN1, EEA1, STAT3, RPL7, RPL11, HUWE1, SEC31A, ACOT9, AK3, PSMC2, PGM5, MTREX, HSPG2, ITIH4, NOP58, A2M, RPL18A, ROCK2, SRRM2, DNAJC10, GSTK1, SERPINH1, GDF15, YIF1B, TXN, ATP6V1B2, PYGB, CAV1, DDOST, TOR1AIP2, SEC61B, TXLNA, MSN, RPL36, ATP5PO, CPSF6, EPRS1, GOLGA4, DCTPP1, LUM, DDX5, GSN, SERBP1, PAPSS1, EIF5B, C5, DPYSL2, SYNM, CALCRL, HNRNPH2, PSMD3, SEC61A1, PYGL, DSC1, ERH, MMRN2, PKM, COPE, SRPRB, GBE1, EHD2, DERA, EIF3A, SQSTM1, SRSF3, CAVIN2, DDX17, TGM2, SLC25A3, ACO1, MT-CO2, SLC25A11, ANXA1, NDUFA7, HPX, AHSA1, CAVIN1, CLEC11A, FLNC, RPL37A, TFG, DYSF, COPB2, VAMP3, RNF213, PXN, VAT1, SSR3, FERMT3, DNAJC13, PANK4, USP11, TRIM21, KPRP, SEC22B, GNAI2, COX4I1, EIF3I, KHSRP, VARS1, RPL32, RPN2, CFB, MYADM, C3, PECAM1, NPEPPS, RIF1, FAU, SF3B2, SERPINE1, EIF3G, RPS20, CLIC1, PRDX1, SYNPO, TJP1, RPS15A, CLPX, HSD17B12, SREK1, KANK1, NUP93, BPTF, MARCKS, PCMT1, ACAA1, SRSF11, PGM3, PSMD4, BCAP31, WARS1, EIF3B, ENO1, FILIP1L, RPL12, SNAP23, PUF60, ROCK1, ATAD3A, S100A6, MRC1, LMAN1, PSMA6, RPL31, PGBD4, MCAM, YIF1A, ELAVL1, FLNB, RPL6, RTN4, MIF, ABCA13, DCTN1, CAD, FUS, GOPC, RPS17, ENG, FADS2, PON3, ITIH2, MAPRE1, RELN, ATP6V1A, ACOT7, MYL6, ITIH3, NUMA1, CRYZL1, RAI14, NONO, RECQL, CALML5, HNRNPD, HSPA5, PPIB, NDUFA9, TAF15, COPA, CDC42BPA, MAP4K3, CSRP1, RBM17, TMEM109, ANXA2, CTTN, TUFM, RBM14, BAG2, HMGN2, SRM, EEF1G, CEBPZ, CKAP4, STAT1, SERPINB9, SERPINA3, RPS5, VASP, FERMT2, NGLY1, DSG1, RPL38, DLAT, UGP2, SUB1, PDIA4, EIF3E, FN1, LUZP1, CAPN2, ASCC3, SERPINC1, HNRNPM, CTPS1, APOB, RASAL3, HMGA1, NDUFA13, DOCK9, SEPTIN2, HNRNPA3, AP2M1, ATP2A2, SRRT, TWF2, PHLDB1, ZNF326, DARS1, TMED10, E4F1, LDHA, SPCS3, RPS13, CDC37, PSMC1, EIF3L, RPL15, RPL9, FLOT1, ACTR1A, RPS12, VCL, VPS18, PSMC5, AIMP2, CNN2, ELOC, EIF4A3, RPS27L, KRT18, TMED9, HSPA9, SFPQ, NUP205, HADHB, MYOF, FBLN1, DCD, RPL5, CYFIP1, SNRPA, ESYT1, ELOVL1, RPS15, TCIRG1, RPS19, RPN1, AIMP1, SSR4, RASIP1, CAPRIN1, PON1, HRG, PAWR, PLP2, RPL14, HNRNPK, H4C1, MYO1D, APOA1, CPB2, LGALS1, COL4A2, KHDRBS1, SQOR, MMRN1, DYNLL1, RPL29, HP, ALYREF, NAMPT, PDLIM7, SHMT2, PSMD2, SPTLC1, PHB2, ALDH16A1, ACTR2, TRAM1, PRSS23, YWHAE, CAND1, CFI, MVP, RPL34, CAP1, RPS24, OSBPL3, TBC1D10C, SEPTIN9, GAPDH, PAICS, NUDT21, RBM7, TOP1, SLC35E1, RACK1, AP3B1, FCGBP, ITGB1, ELOVL5, ALDH18A1, RNASE4, MRPL23, RPL21, CDC42BPB, CLIC4, C6, C1orf35, SFXN3, VWF, VDAC1, H2BC15, ATP5F1B, LDHB, LTF, LBR, YBX1, PML, RPL22, RPL3, KIF5B, UBAP2L, KRT19, U2SURP, DOCK6, YIPF5, ADAMTSL2, HSD17B4, RPL37, CSTB, SURF4, COL14A1, PDIA3, ADSL, MCM7, CCT5, HDLBP, ATP5F1C, MAP4, DNAJA2, HLA-A, ATAD3B, RPS25, IARS1, CAMK2D, PLG, RAN, ZCCHC8

Column: mmc4.xlsx-CLR_IP_Bead_contaminants-Supporting_Table_S2_Potential_bead_contaminants_identified_in_both_CLR_IP_and_control_IP
Genes (95): RPS8, DHX9, VIM, FBL, RPS9, MYH9, CCT3, FLNA, RPL27A, MYH10, RPS11, RPS27, CCT2, PSMA5, STOM, TPM3, PCBP1, EIF4A1, HNRNPL, RPS2, TCP1, RPL35, TUBB4B, RPS3, HSPB1, RPS16, RPS4X, SLC25A6, DDX3X, RPL27, RPL23, CCT7, RPL28, HSPD1, KPNB1, RPS14, HSP90AA1, PFKP, RPL10A, RSL1D1, FASN, NPM1, SLC25A5, SPTBN1, CCT6A, RPL10, PRKDC, ACTB, TUBB, PABPC1, COPG1, AHNAK, DSP, PLEC, IQGAP1, MYH14, MYO1C, ILF3, ARHGEF2, CLTC, MATR3, TUBA1B, YWHAZ, HNRNPU, EEF2, XRCC6, RPL18, RPS6, TUBB3, H1-2, CAPZA1, CSE1L, TUBB6, TNPO1, RPL13, DYNC1H1, DBN1, RPL19, RPL35A, RPL8, PDCD6IP, HNRNPA1, SPTAN1, ARGLU1, RBMX, H1-5, HSP90B1, RPL4, LMNA, RPL24, CAPZB, RPS23, HSP90AB1, ACTN1, CCT4

Column: mmc5.xlsx-Identified_only_in_CLR_IP-Supporting_Table_S4_Abundance_of_proteins_exclusively_identified_in_CLR_immunoprecipitation_samples
Genes (36): SRPRB, NDUFA9, FKBP15, YIF1B, SEC22B, CALCRL, TBC1D15, SLC35E1, CLTB, SUN2, ATP6V1B2, ATP2A2, PSMC3, CTNND1, PSMC4, USP11, MRC1, ELOVL1, PANK4, FAT1, SURF4, S100A16, LBR, MYO1D, CTPS1, PDIA3, LAMB1, DNAJC10, GYG1, DCTPP1, ACO1, ADAMTSL2, MYADM, CEBPZ, CPSF6, BAG2

Column: mmc6.xlsx-GO_analysis_CLR_interactome-Supporting_Table_S5_Protein_class_and_sub-cellular_localization_analysis_of_CLR_interactome
Genes (37): TOP2B, PSMC3, ACO1, CDC42BPA, PDIA3, LMAN1, NUP93, FARSA, TBC1D15, CAMK2G, CAMK2D, ADAMTSL2, MYO1D, RASIP1, CTNND1, SURF4, GYG1, ELOVL1, CEBPZ, FAT1, PSMD2, FILIP1L, DCTPP1, YIF1B, CANX, CDC42BPB, ATP6V1B2, PANK4, FKBP15, VCP, LAMB1, SFXN3, SEC22B, NDUFA9, ATP2A2, BAG2, USP11
